Paper: PMC12053584
Source: Rummagene, which extracts columns of genes from supplementary tables. Genes are given as human symbols even where the study used another organism, and not in the table's order.

Column: mmc1.docx-0-Table_S1_A_total_of_425_genes_covered_by_the_target_next-generation_sequencing_panel
Genes (80): CTNNB1 CDK6 CDA CD74 CHEK2 CCND1 ADH1B ATM ARID1A CDK4 CDKN2C BRAF ATF1 CTLA4 ARID1B CDKN1C BRIP1 CDKN2B CDKN1A BRCA1 AKT3 CHD4 AXIN2 CBLB ARID2 AXL BIRC3 CDKN1B ALK BARD1 BUB1B ASCL4 ASXL1 BRD4 CBL CDKN2A BAP1 BRCA2 BLM CDH1 CRKL CASP8 CDK12 BTG2 BTK BAX ATR AKT1 BAD AR BAK1 APC CREBBP BCL2 AIP CDK8 CHD8 CDC73 ARAF CDK10 CEP57 CEBPA B2M ARID5B CCNE1 SEPTIN9 CHEK1 ADGRB3 AMER1 ALDH2 AKT2 ATIC AURKA CUL3 AURKB BMPR1A CSF1R ATRX CTCF BCR

Column: mmc1.docx-0-Table_S1_A_total_of_425_genes_covered_by_the_target_next-generation_sequencing_panel_1
Genes (78): FOXA1 GATA2 ERBB4 CYSLTR2 CYP2A13 GATA3 FAT1 FANCE FANCI DAXX FLT4 DICER1 DHFR ERBB3 CUX1 ETV1 FOXL2 EXT2 DPYD EWSR1 ETV5 EGFR DNMT3A ERBIN FGF19 EPHA5 EPCAM GATA6 GNAS ETV6 FLT3 FOXP1 FGFR3 FGFR1 ERCC1 FANCG CXCR4 ERCC5 EZH2 ERCC3 CYP19A1 GNAQ EPAS1 DOT1L FGFR4 DDR2 EZR CYP2D6 CYP2A6 ESR1 GNA11 CYP3A5 FANCL FRG1 CYLD ETV4 GATA1 FLCN DENND1A DUSP2 FANCC FGFR2 ERCC4 EP300 ERCC2 EPHA3 FANCF FANCM EIF1AX EPHA2 CYP2A7 FANCD2 DLL3 FH FBXW7 FANCA GATA4 EXT1

Column: mmc1.docx-0-Table_S1_A_total_of_425_genes_covered_by_the_target_next-generation_sequencing_panel_2
Genes (80): GSTP1 IFNGR1 IFNA6 LHCGR INPP4B MLLT3 MET KITLG HGF MYCL MED12 IGF2 JAK2 MYC KLLN KRAS GSTM4 MITF IRF2 MSH6 KDM5A GSTT1 GRM3 IDH1 MYH9 JARID2 IL7R MYCN KIT MTHFR MUTYH MTOR MRE11 MAX MSH2 MAP3K1 LYN IGF1R IKBKE MLH3 MGMT IFNG HDAC9 IFNE MPL MAP2K4 KEAP1 MLLT1 MEN1 MEF2B MCL1 IFNB1 MDM2 MECOM IKZF1 AFDN MLH1 HRAS JUN HDAC2 LRP1B MYD88 GRIN2A KIF1B IDH2 KMT2C LMO1 LZTR1 KMT2B NAT1 HLA-A JAK3 IFNGR2 GRM8 MAP3K4 HNF1A GSTM1 MDM4 JAK1 HNF1B

Column: mmc1.docx-0-Table_S1_A_total_of_425_genes_covered_by_the_target_next-generation_sequencing_panel_3
Genes (83): PDGFRA POLD1 RAD50 PPP2R1A PRKDC RAD51C PAK3 PAX5 QKI NCOR1 POLE PTPN11 NPM1 NUTM1 RASGEF1A PRSS3 POLD3 PLCB4 RAD54L PMS2 PRSS1 RHOA RAC1 PDGFRB NF1 RARA NKX2-1 PALLD PLK1 PRKCI RB1 RAF1 PTCH1 PBRM1 PIK3R1 RAD51B NBN RARG PRKAR1A PGR NOTCH1 PMS1 RAC3 PARP2 RAD51 PTK2 NF2 NTRK3 NTRK2 NFKBIA PIK3C3 PRF1 RAD51D NOTCH3 RELN PTEN POT1 PARP1 PLAG1 PIK3CD RET PTPN13 PRKACA PALB2 PPARD NRG1 NSD1 PKHD1 PDK1 PRKN PREX2 NTRK1 RECQL4 NOTCH2 PHOX2B POLH NRAS PIK3CA PDE11A NFE2L2 NQO1 PRDM1 PIK3R2

Column: mmc1.docx-0-Table_S1_A_total_of_425_genes_covered_by_the_target_next-generation_sequencing_panel_4
Genes (84): TAP1 YAP1 WRN TOP2A U2AF1 WT1 TSHR TEK XRCC2 ROS1 TAP2 SRC SMARCA4 SMAD2 TNFAIP3 SPOP TP63 SKP2 SLC3A2 CCN6 TMPRSS2 TNFRSF11A STK11 TACC3 STAT3 TTF1 RUNX1T1 XRCC1 SRY RUNX1 RPTOR SRSF2 ZNF217 STAG2 SDHA TSC1 SMARCB1 TERT VAMP2 UGT1A1 TMEM127 RICTOR VEGFA ZNF703 TSC2 TNFRSF19 WAS RNF43 VHL RRM1 SETD2 XPA SPRY4 SGK1 TYMS SMAD3 XPC SOX2 TUBB3 TET2 SLC34A2 THADA SF3B1 SDHB TNFSF11 TOP1 TP53 SETBP1 SMAD7 SPRED1 TGFBR2 SDHD SDC4 TEKT4 SMAD4 SMO TPMT STMN1 SUFU SDHC SBDS SOS1 TNFRSF14 SOCS1

Column: mmc3.pdf-0-Unnamed_0
Genes (24): POLE FLT3 ERBB2 NF1 GRIN2A GNAS ARID1A SMAD4 EGFR ATM AXIN2 FAT1 KMT2B NRG1 PREX2 PIK3CA CREBBP RECQL4 BRCA2 PTCH1 CHD4 MYC ERBB4 ZNF217
